Paper: PMC10043290
Gene lists read by software from the paper's tables and supplementary files (Rummagene). Names were converted to human gene symbols, whatever the organism studied; row order is not kept.

Column: 41467_2023_37256_MOESM4_ESM.xlsx-Sheet1-Well_ID
Caption: role as fate stabilizers, we transfected iMGT-MEFs with a library of siRNAs directed against **1**  Supplementary Data 1
Genes (1123): NFIC DTX1 TSG101 HOXB4 GLI1 EGR3 PDLIM1 SOX2 GABPA FANK1 FOXM1 TMEM121B LEF1 KCNIP3 ANKRD49 SOX11 MED26 GTF2F2 CCNT1 ING1 KLF7 HOXA9 CDX1 CUX2 PLAG1 PROX1 NKX3-2 RFXAP NR1H4 MBD2 ARNT2 PURA NHLH1 ARID1B NR1D2 HMGN5 TBP HEY1 ATP6V0A1 GLI3 GSX2 ATF2 ELK3 KAT5 PIAS4 HOXB2 HCLS1 PUS1 UBA3 OVOL1 TBX15 NFE2L2 PAX4 PITX2 ETV1 TCEA3 NFYA KAT7 JMY LHX3 TBX3 MYNN MEOX2 NEUROG1 RXRA BHLHE41 PTF1A HOXC4 MTA1 SPIC LSR BMAL1 NCOR2 DNMT1 EMX1 NEUROD2 TCEA2 NR1D1 HDAC2 PAX3 ZFP36 ETV4 SERTAD1 RFX1 LZTR1 DMRT1 VSX2 SIX1 PHF12 HOXB6 GSX1 RBAK CSRNP1 NAB1 TRIP13 MTPN PURB SPZ1 LCOR CRY1 RNF2 MYB ACAP3 SHANK3 LMCD1 SNAPC5 PHB2 HEY2 UTF1 TAF1A KLF10 ZFP36L2 HSF4 HOXB3 ZNF423 TFAM ABTB1 TLE2 RFX2 ETV6 RUNX2 SOX21 DACH1 HMGA1 OLIG1 BACH1 NR5A2 POU3F3 TLX3 NFKB1 SOX14 TBX5 SMAD7 LHX8 PLRG1 HOXD1 GTF2E2 SP3 MUC1 RERE SRA1 CDX4 TOB1 GTF2IRD1 DNTTIP1 YAP1 TCEA1 OTX1 SRSF2 MAFK SMARCA4 CDYL NR3C2 ASCL1 UBTF DLX3 HOXC8 TLE4 SUPT3H IRF3 KAT2B ASB15 POU4F1 HIF3A MRTFB MYOG RBPJ HES6 ZNF292 DDX20 ATF6 FOXF2 HOXD4 ACTN2 ETV5 JDP2 ATF5 EHF GLIS1 DDX5 FOXD4 HOXA13 AIP FOXK1 LHX5 TTF1 YEATS4 HOXD12 ELL BCOR SNAI3 CCNT2 YBX3 BRDT IRF6 MED1 HOXC5 ASCL3 NCOA3 DLX1 POU3F4 GTF3C1 POU6F1 HMG20A SSBP4 RNF4 KLF1 RORA CHD4 MSX2 NR2C1 BHLHE40 FOXA2 GATA3 RFX5 FOXP1 SQSTM1 ONECUT3 HNF1A FBXW7 TCEAL1 REL POLR3E NSD1 CITED1 HDAC1 BHLHE23 BRCA1 BPNT1 KANK2 NCOA6 CALR RSF1 E2F3 PPP1R16B CLP1 NKX2-3 CEBPE TCF15 KLF2 DBX2 EVX2 ASB2 SHOX2 FOXL2 CLIP2 KLF4 SUV39H2 LHX2 DCC MEF2A PRDM1 NFIA TRIM16 HHEX GFI1 DMRT2 HOXC12 AEBP1 UBN1 DDIT3 PA2G4 RAX ZDHHC13 HOXA10 SOX17 RNF25 SMYD1 MED14 TLX1 BMI1 SOX10 MLLT1 DMTF1 NR2E1 IRF9 HOXA1 NRIP2 POU3F1 HAND2 PAX2 PCGF2 GTF2H4 HOXB9 MNX1 SPI1 MLLT10 HDAC10 GCM1 HOXA7 NAB2 NR2C2 SRY BCLAF1 ANKRD1 RUVBL2 PLAGL2 PITX3 HTATIP2 IRF2BP2 KLF16 DEAF1 HEYL ISL2 LHX1 RARA ERF ILF3 FOXE1 HDAC3 TEAD2 DAXX LHX4 INSM2 ASB10 BCL11A CELF3 TAF4 HIRA CERS4 TULP1 HOXD10 FOXQ1 HIC1 PGR TAF15 TADA2A HOXA6 MSX1 ZHX2 FOXD3 NCOR1 THRA MAX ZIC1 JUNB RELA TRIM25 NOTCH1 MEIS3 RUNX3 NR4A3 NOTCH3 ANKFY1 UNCX NUP62 ARID5B TBR1 MED27 YY1 SKIL NFE2 RARG SP4 TRPC3 BNC1 TBX22 MEF2D HNF4G CD80 FOXS1 GABPB1 GFI1B TAF13 UHRF1 SMAD4 HDAC11 HOXB7 E2F5 SMARCE1 ZNF473 GATA1 RNF141 ELOB PAWR MECP2 NR2F1 HIPK3 RAI14 CITED2 BTF3 ARID5A SMAD2 RELB CARM1 GTF3C4 RFX3 HLTF SMARCC1 PRRX1 GMEB2 HR LDB2 FOXN2 FOXE3 MGA DMAP1 GTF2A2 NEUROD1 HIVEP3 ANKRD2 PDX1 E2F6 FUS NPAS1 CRX TGIF2 HOXD3 PHF1 KCNH8 STAT2 RAD54L2 DLX2 PTTG1 FOXI1 SALL2 FOXA1 FOXP2 POLD3 TCF7 ELOC STON1-GTF2A1L ESRRB PPARGC1A ASB12 FOS IRX2 DBX1 CBFB FABP4 DMRTC2 ZFPM1 MED12 HCFC1 CIITA FOXJ1 MEOX1 PITX1 KHDRBS1 YAF2 BAZ2A FOXN4 L3MBTL2 WT1 TDP2 BARD1 EVX1 MEF2B HOXB1 STAT5B TADA3 FOXA3 POU3F2 CERS5 SSBP2 PRDM16 HNF4A TEAD1 MEIS1 ASH2L SCML2 ESRRG MYOD1 ATN1 MDM2 ELL3 CDKN2A PRDM4 LHX9 ETS1 SHPRH SPIB TEAD3 CEBPA HOXD11 HLX GTF3A ILF2 ELF3 SOX12 SOX3 TAF11 GLIS2 NR5A1 DDX54 PHOX2B NFATC4 MYBL2 DMRT3 TAX1BP3 MSC PIAS3 EN1 LMO4 NKX2-2 TCFL5 ALX4 LHX6 RB1 BRD2 CREB3L4 ENO1 KAT2A GPANK1 MMS19 NCOA1 GAS7 HOXA5 NRL ANKEF1 VAX1 CLOCK ZSCAN22 EAF1 TFB2M POU2F3 PCBD1 GABPB2 UBP1 TARDBP PAX1 NFATC1 IRF1 TRIM27 MESP2 MRTFA ESR2 CREB3 SERTAD2 NFAT5 RNF14 TFEB POU4F3 KLF13 DEK HOXB13 OTP PAX7 UBE2V1 ZBTB48 MED24 NPAS2 ZIC2 VGLL2 LBH HOMEZ ARID4A TLE1 FOXO1 PBXIP1 EHMT2 ZSCAN2 KDM4A EGR1 STAT1 ATF4 SMAD3 PPARD MXD3 NFKBIB DRAP1 ELF5 CTBP2 ONECUT1 TAF6L CASP8AP2 NME2 PFDN1 TEF GTF2E1 MAML3 HDAC6 SOX13 CASK CITED4 HOXA11 NKX1-2 MAFG KLF5 POU2F2 JARID2 HTR5A CREB1 SREBF2 LMX1A MBD1 E2F7 GBX1 MED23 SREBF1 AHCTF1 TCF20 SIX5 TLE5 CBX2 TSC22D1 ELK4 HIF1A POU2AF1 MED15 USF2 SP2 ATF6B SLC30A9 PIAS1 SCMH1 KLF3 RCAN1 TWIST1 NOTCH2 IRF5 UGP2 MED4 TAF1B ANKRD22 NFIX THRB AGAP3 EP300 MED21 SMAD5 CEBPB RBM39 SOX7 OLIG2 FOXL1 GATA5 GPN1 CDX2 PRRX2 NPAS4 PTMA NMI FEM1B YWHAH IRX3 AHR CREB3L1 HOXD9 TULP4 PHB1 TCF21 SMAD1 HOXC6 EZH2 HES1 ELF4 GMEB1 FOXP4 CIC ASB5 MTA2 HOXB8 FOSL2 RCOR1 NR1I3 ELF1 ZNF148 BHLHA15 REST CBX4 RBM14 ECSIT SEC14L2 DLX4 SOX18 RFC1 FOXG1 SUPT5H AIRE ISL1 ASB6 VAX2 ABTB3 CNBP SMARCD2 PSMD10 TAF1C IRF7 NFKB2 APEX1 HAVCR2 NFIB RORC MNT EN2 EID1 PCGF6 GCM2 CARF TGFB1I1 MTF1 TFDP1 MZF1 SLC26A3 KEAP1 FOXC2 DNMT3L NEO1 IRX6 TFEC ATOH1 DMRTA2 POU4F2 HAND1 GTF3C5 SIM2 MITF CREBBP ZEB2 DYRK1B RXRG CNOT7 INVS CDKN2B NKX6-2 MEN1 HOXA2 VAV1 HMX3 HOXC13 ASH1L CASKIN1 ST18 SIX6 GATA2 PIAS2 E4F1 GCDH ATM PAX5 AATF E2F4 PROP1 NOBOX MED13 SMARCA5 TAF5 BMAL2 ATRX SP6 SAP30 PBX1 POLR1H CAMK4 DBP HOXC10 TSHZ1 TBX4 E2F1 MAP3K10 SMARCA2 PREB SIRT2 NR0B1 TCF19 NFX1 HMX1 SUPT6H SUFU BHLHE22 BCL3 BRWD1 NANOG NOCT ELK1 AEBP2 NR0B2 ZNF628 NACA ATF1 ZFP37 ARID2 VDR CTCF SMAD6 MYBL1 PMF1 NAA15 RIPK3 HBP1 HES7 TAF12 YBX1 SIAH2 TBPL1 FOXN3 SRF CERS2 MAML1 TBX2 TTF2 BCL6 ING2 HELT BAZ1B TCF4 CERS6 TBX20 USP49 AFF3 TRANK1 SIN3B SIX4 SMARCD1 LITAF SMAD9 DMRTA1 OSTF1 ABT1 ANKRD6 HMG20B CDK7 RORB FOXB1 RIPK4 SP7 ZFP42 ZFX ZKSCAN5 ESR1 TLX2 NR1H2 BARX1 PBX3 CCNE1 BRCA2 SNAPC2 CUX1 E2F2 ZFHX3 LMX1B GLI2 TUB PAX6 TRPC5 POU2F1 ASCL2 TAF5L FOXC1 CNOT8 PQBP1 NOTCH4 GBX2 CREBZF TRIM33 SS18L1 FOSB MED16 ZFP36L1 ZFP57 GSC2 BARHL1 HOXA4 FHL5 FOXD2 BRF1 ZEB1 PHF5A ASB4 THRAP3 RBFOX2 ANKRA2 HIVEP1 BRF2 TRIM28 MAZ FOXD1 TRPV6 BATF ALYREF KLF9 TBX18 SNAPC4 MYC PML KLF6 OTX2 TRIM24 SOX15 MYT1L SATB1 MLXIPL RFXANK TEAD4 BCL10 NKX2-1 COPS2 ASZ1 SOX6 GTF2A1 LZTS1 LDB1 ETS2 FOXH1 AR VPS72 PBX2 NCOA4 MEF2C IRX5 PAX9 SIRT1 LMO1 MYOCD GSC TRIB3 GLIS3 IRX1 MYEF2 GTF2H2 CTBP1 POLR3D NR4A1 TCF7L2 ALX3 STK16 RUVBL1 MYBBP1A BARX2 DMRTB1 EED VSX1 PKNOX1 MAFF HOXD13 TCF3 ARID1A ATF7IP TAF10 RARB SSBP3 SKP1 ASAP1 SOX4 ASB9 SATB2 SAP30BP SERTAD3 NFKBIE COPS5 ERCC8 EHMT1 NKX6-1 DR1 MLX JUN TIAL1 ASB3 SMARCA1 HOXB5 EGR2 MAFA HDAC5 ASB8 MED6 MYF6 CLPB STAT5A NKX3-1 NFYB NFKBIL1 NKX2-5 MECOM FOXO4 ID4 HSF1 FEM1A MYT1 SPDEF ZNF219 TRPS1 HIPK1 MED17 SOX9 IRF2BP1 IL31RA CCNH HNRNPAB GTF2I PGRMC2 NKX2-6 ANKRD10 ZBTB7A GATA6 CDKN2C BTG2 RYBP UBE2K NR2E3 ASB1 SMARCD3 EOMES PHOX2A ONECUT2 CXXC1 MTF2 SOX5 STAT3 NFATC3 ZBTB7B IRF2 BTG1 FEV TBXT NFE2L1 IRF4 PPARGC1B SNCAIP ESX1 SIN3A PAX8 NUPR1 POU5F1 DLX5 HIVEP2 IGHMBP2 BCL6B NR6A1 MPL SAP18 TBX6 CDKN2D IFI16 ZHX1 EYA2 TCERG1 MED30 TRERF1 NRARP EGR4 KLF12 SOX8 NR3C1 ASB11 HSBP1 NRF1 HOXA3 REXO1 TFAP4 HNF1B PHTF1 DNM2 FEM1C PSMD9 TBX1 PFDN5 ZHX3 FOXJ2 GATA4 IRX4 CYLD FLI1 EBF1 NFE2L3 HESX1 SIX3 NR4A2 SLC4A10 HMX2 SOX1 HNRNPD EPC1 HOXD8 ELOA HLF ARID3A UBA52 SPEN SOX30 TRIM32 SLF1 ABL1 KLF15 POLR2I NR2F2 TAF6 ATF3 FOXN1 NFYC EDF1 MYCBP GTF2B HSF2 DNAJB6 GTF2H1 TRPC4 MLLT6 MAGED1 SUPT4H1 CBL PTGES2 NFATC2 TFB1M KDM5B NFIL3 ARX ATF7 LBX1 SIX2 TAF3 EMX2 RBPJL ZFPM2 NR2F6 PBX4 NR1I2 FOXP3 SIM1 MXD4 MIXL1 HDAC8 ELF2 TBX19 TRIP4 TAF7 SALL1 VGLL1 MYF5 RING1 MXI1 RXRB BLZF1

Column: 41467_2023_37256_MOESM15_ESM.xlsx-DEGs-genes_all
Caption: 235 were downregulated and upregulated, respectively, by AJSZ KD (p < 0.05, Supplementary Data **12**)  Supplementary Data 12
Genes (708): PARD6G PSG2 CEMIP TPX2 NTM MAF1 DCBLD2 KPNA3 DEPDC1 CHAF1A CRISPLD2 GFRA1 F2R PTGDS RNF212 NUPR1 DAPK3 ZFHX3 NEK7 PSAP TRIO MKI67 F10 CBLB ARHGAP28 SLC35B1 CAPN1 DECR1 ZNF10 CPD ITPR3 MFAP4 KIF20A GALNT5 RRAD RRAS GREM2 BZW2 GRK6 MCM4 EPHB6 BAMBI FGF5 TNS3 SUMO3 JCAD PSPC1 WWC3 HLA-B ADAMTS1 SLC16A3 MYO1E TOP2A SSPN TLN2 LPAR1 MCM2 WEE1 ASPM SOD2 UBE2S MAFK TIGD7 NABP1 SUN2 C2orf68 JADE2 EXOSC6 CHST3 LOX ADAMTS9 COX11 OLFML2B DNAJB9 COL5A2 PAPLN IGF1 SAPCD2 L1CAM COL1A2 TPD52L1 FAM167A SLC1A2 TGM2 RASSF1 CAV1 TGFB3 KIFC1 ANLN DUT ATP8B1 NPNT RANGAP1 CCDC71L KHDRBS3 PRR11 FZD7 EIF3B GNG7 TNIP2 CLIP2 RPN2 OAZ2 PBK HEXIM1 CBFB ADM TRIOBP ADAM17 LMOD1 PLN PSME3 TPGS1 RPL9 MORC2 PDPK1 TMEM204 RECQL4 DPCD DKK1 NT5DC2 NT5C2 EIF2B4 VARS1 PLCB4 TAPBPL RALGPS2 ZNF274 CSPG4 CHN1 PFKP POC1A TMEM43 ARHGAP26 AURKA S100A11 H2AX BMERB1 DENND5A CDK2 C1QTNF1 PCLAF FRMD6 ROCK2 ANTXR1 GUCY1A1 CCT7 PTX3 CEP55 ARL6IP6 PAQR4 TANGO2 CHIC2 DDX46 COL21A1 RABAC1 CRIM1 NES MMP1 SH3BP4 TNFRSF11B SAMD4A HNRNPH3 TNFRSF12A PLSCR4 PCDHGB5 BMPR2 FAM171A2 ERFE RFLNB HNRNPUL1 PRELID3B MYL9 CSRP2 PHF19 GGT5 ATAD3A PSG1 HMGA1 MAN1C1 NFIC RHOB KIF18B SLC29A1 ZNF432 MCM5 CCNL2 SYNJ2 CDC20 RRBP1 ZNF84 LRRN3 HNRNPD ACTG2 SEC16A TTC7A SLC26A7 CPOX ARHGAP18 PLPPR4 IL20RB ABCB6 RPL39 MGLL IDH1 NDUFS5 ZNF605 FUBP1 PKMYT1 GUCY1B1 TMEM63B NRIP1 KIAA1549L RAB13 GPC4 FGF2 NIBAN2 CHP1 ZBTB26 SLC40A1 TMEM64 MYO1C PSG5 TST EGFL6 HNRNPAB ZNF367 GATD3 PCDHGA12 BUB1 ZNF502 ADGRL2 ZNF320 HJURP RCC1 DPY19L3 LCLAT1 ZMYND19 EMP3 WNT2 OLFML3 SKP2 HHEX MINDY2 DND1 CLSPN RASA4B UBE2C NID1 CAB39 CCDC149 NAV1 MEST NEURL1 INHBB ZNF469 FLNB PSG9 THBS2 IGFBP6 SHROOM3 TADA3 RBM3 OAS1 SPARC SERPINF1 NANS CHPF2 IL7R SMTN SLC43A2 ZNF528 DDHD2 CAVIN1 COL14A1 ZWINT ZNF431 SLC71A2 ZNF281 WNT5A IKBIP DIP2C PPP1R10 TINAGL1 CCDC85B SERINC2 S1PR3 GRK5 XBP1 ADCY9 JUNB NCAPG SLC35A5 PCDHGB4 DRAM1 PKD2 IER5 QPRT GTSE1 TRIP13 LMNA ATF7IP PTP4A2 LDAH MEF2C RNASEH2A SHCBP1 TAF15 MTCL1 CNNM2 PIGT STAT1 ASAP2 IFI16 ACAP3 PHLDA2 HSPB3 PTPN9 PARP14 ALDH1A1 BDKRB2 PLK1 SH3GLB1 ZBTB7A CCDC80 RPL4 CHST2 EFHD1 AQP3 RORA EHD3 EFCAB14 ARHGEF28 CAPN2 CDKN3 SLC9D1 SELPLG KRT34 FTH1 MLPH TYMP POLR2E USP53 KHSRP CRYAB RTN4 CIT PAPPA BRIP1 MCM7 FOSL1 SERTAD1 SF3B3 NAA30 RAB5IF TTC3 GNS L3HYPDH ARF6 PTAR1 COL13A1 ZNF708 LITAF PTGIR SYNC USP24 KANK2 MZT1 TRNP1 PAMR1 FJX1 PDCD1LG2 THSD4 TMEM160 MKNK2 RPS4Y1 SLC2A3 IQGAP3 CENPF RAB6A CDCA3 TMTC3 TXNDC5 ZNF135 FMN2 XAF1 FADS2 MICOS13 NTN1 SLC30A7 SLC4A7 KNL1 ANGPTL4 PRKAR2B CLCF1 CACNA2D1 SGPL1 CRACD ITPRIPL2 TGFB1 B2M ZNF75A PNRC2 LY6K ZNF28 ENOX2 SLC1A3 CCND1 SART1 RHOBTB1 EDEM1 LRRC8A COL7A1 OAS2 NECAB2 CCNA2 YWHAH CITED2 GOLIM4 PODN GOLM2 SMARCA5 RPSA ZNF578 ARHGAP20 TNS1 ODC1 CLSTN2 UFL1 C1orf115 TP53 FOXK1 LPP MOXD1 TDRD9 CEMIP2 AOX1 LRRC59 UBASH3B CFH SNX9 GAS6 TCF19 KCND3 CREBRF DUSP7 SFRP2 ROCK1 OPN3 FLNC CDK1 ETNK2 UBL3 CYP4V2 ECT2 TCTA STUB1 PKIG NPAS2 TRIM8 TUBB4B POLR2L SPCS3 TSPYL2 FGFR3 ESPL1 CDKN2C A2M ATOH8 TRANK1 PYGL EIF4G1 MACIR TK1 EMC1 RPS3A MOGS CAVIN3 ZNF501 PAPPA2 COL3A1 KLHL21 IL11 PIMREG PLEKHG4 IGFBP2 KCNA5 TGFBR1 C2CD3 OAS3 HAS2 EEF1A1 UBALD2 UHRF1 METAP1 MYBL1 CD151 GTF3C5 LSS KRTAP1-5 RASA3 AK5 EXT1 RRAGB PLAT NCEH1 LDLR MYO9B IFI44 ZNF561 GPNMB FANCI FKBP4 PRKCA PRELP GMPPB FKBP2 AOC2 TLE5 BICC1 S100A4 LSM4 SRSF2 ADAM9 SPOCD1 AHNAK2 NTN4 NUDT3 CALHM2 NT5E F2RL2 FBLN5 CYS1 PLXNA3 ZNF714 LUC7L2 TMTC1 TOR1B TRIB2 LONP1 BMP6 RECK DAB2IP SLC6A17 CTDSPL2 RRM2 PHLDA3 CXCL14 MTCL2 NEFH EHBP1L1 EIF3E RHBDD2 ARTN FOXM1 PHF1 GAS7 ARPC1B PLEKHB2 HOMER3 ZNF699 ZNF506 IFI44L DLC1 COL11A1 DSP C12orf75 SLC36A1 SULF1 POLQ VLDLR PRC1 RBL1 SLC6A8 ARL4D KIF20B ZNF493 LASP1 SPAG5 EYA3 ARHGAP11A SPATA18 BMPER DDAH1 ABI3BP P3H4 TXNIP SLC9A6 WFDC1 CREBL2 FUS SULF2 DDOST ACTC1 FAM89A RAB3B POU2F2 DNM1 PPIC COMMD4 SESN3 SMC4 CLIC4 ADAMTS5 PCNT NKAPL NGF SEC14L2 FAM43A SKI CSDC2 NFATC2 UCP2 CTHRC1 GALNT15 ESM1 NOMO1 ARHGAP22 OVGP1 TP53BP2 RTL4 SLC15A4 SSH1 CEBPB PEBP1 FTL GSN PIGS DOCK5 PCDHGA4 MYO10 MITF CTIF JPH2 CSRP1 CENPB ABT1 TACC3 COL27A1 PCDHGC3 SRPX AMPD3 GNPDA1 ZNF737 DCAF6 ZNF541 SLC17A9 HIRIP3 ZDHHC2 STC2 TOR1AIP1 PRELID1 TPP1 KDELR3 NPTX1 FBXW5 RABGAP1 CNN1 NME4 CAPN7 XYLT1 TAGLN HSPA2 TAF7 SIRPA PEX26 SPHK1 SLC38A1 CCDC117 DUSP1 MAFF STK10 PLEC CENPE FST KLHDC7B ZNF841 MXRA7 BRCA2 ZSCAN18 BIRC5 FSCN1 MEPCE RPS4X MEGF6 ATXN1 CCNB1 NFAT5 KRT7 MICAL2 VPS4B EPS8L2 CNPY3 GRB2 COL5A3 RALGPS1 UACA DLGAP5 EPHA4 AKAP12 NAV2 PCDHGA2 MYL12B COTL1 DICER1 NRXN3 GNG12 CREB3L2

Column: 41467_2023_37256_MOESM12_ESM.xlsx-Genelist-Open_in_C2_TSS_and_closed_in_mm101_other_clusters
Caption: scATAC-seq. t-distributed stochastic neighbor embedding (t-SNE) clustering of HDFs in MGT + siControl cells (15,85**9**)  Supplementary Data 9
Genes (329): NKAIN4 AQP7 GRM4 GADD45GIP1 NECAB1 LGALS12 SPTBN2 AURKC OXT GFY TNNC1 CALML6 AMER2 PDE9A TMEM102 CARD6 PRPH RNF212 CAV3 PSG1 CXCR5 RASAL1 DLX6 NCOR2 PWP2 PRLH KCNJ4 PPP1R36 TCF15 ASB10 FEZF1 MAP1LC3C CASTOR2 CA9 LEFTY2 DMTN MYOM1 HOXA2 KCNK12 MCOLN2 ZNF556 MYO7B MIDN CCDC28B GCGR KCNE1 AKAP14 VIP CNTN3 NKX6-3 NMBR SLC5A10 DBNDD1 DRC7 KLK4 MAFA CRYGN CCNA2 CWC27 C2CD4B CUL9 ENDOG ESRP2 VAX1 KRTAP4-12 LGALS2 PRSS36 XIRP1 KCNK10 UQCC5 ACTA1 METTL21C FUT6 SUSD2 S100B WNT5B BICDL2 NR2E1 NAP1L3 TMEM139 MARVELD3 DMRT1 ARHGEF19 PNKP TRIM54 TAF7L DBP FUT3 NUDT6 KRTAP3-3 SPMIP10 SPMIP6 GCN1 ARSF LBX1 DHRS7C DHRSX SELPLG KIF19 M1AP ETV2 STAB1 ART1 ESAM GPR25 CD7 STAU2 SYT15 HOXA6 SCAMP3 PTGR3 UPB1 ALOX12 HYAL2 C9 SLC4A2 IPO9 B4GALT2 NKX2-5 PSG6 KRT85 SYNPO2L NPPA FSD2 UBE2QL1 NDUFS8 GRIN2D CMKLR1 AQP12B TSPAN18 C1R HNF1B LRAT EVI5 TMEM125 GALNT9 HOXD10 NAT14 DPYS GLCCI1 JUNB SLC26A7 SNCG CSRP3 CFAP141 GRIK3 DIPK1C GJD2 SEMA6B CYP2W1 GDPD2 GLRA2 MAPK13 BMP7 NUP210L PLEKHG1 RLN1 SPACA3 DES HOATZ SLC25A18 REM1 LLGL2 TPM2 MYH7B PYROXD2 LRRC63 HHIPL2 C1orf105 RTBDN POU4F1 PCDHB3 NT5DC2 PTPRH COL9A2 TBR1 FOXB1 TMEM278 TMEM52 DRC12 SLC6A7 ERP27 HAPLN3 GPR88 ASPDH DCDC2 CSF2 FBXO40 IL23A POU5F1 MYEOV PAK5 DDO LAG3 CX3CR1 MTMR11 KRT8 SPAG6 DEFB135 ZC3H12D TUBB FABP6 CD164L2 MUC3A OBSCN CES1 PBX2 CCDC17 CHAT ZCCHC8 GPT ATP6V1F ECRG4 NKAPL PLPP2 KCNK13 OBSL1 MPZ OPRD1 H1-8 STRA8 TCP11 ECEL1 ANGPT4 MRPL34 MAPK8IP2 HYAL1 PHYHIPL SP9 CCDC116 PLD4 SRGAP2 CST5 LHX1 FOSL1 GABRB2 TBX1 OPN4 PPP1R15A CRACR2B SNTG1 CLCN4 SLC6A12 PRAME AMH BST2 SGCA CLEC18B SELENOO FREY1 NOVA2 NAP1L2 BOLL GPR84 ANKRD13B PLA2G4F TBCK LPAR2 ARX RBBP8NL LDLRAD1 SLC39A4 TYRP1 DPYSL5 PANX2 IRAK1 IRF7 PRX LSMEM2 NAPRT LYVE1 PLXNB2 CLIC6 GRHL3 PWWP3B ABRA ATP1B2 SGCZ ZSCAN10 SLC27A6 MYL4 FGF17 TRIM55 TMPRSS2 ANO9 CD226 COMP ART3 ZNF366 CLDN9 DHH ZXDA SMIM2 GPR148 PIWIL2 PKD1L1 GIT1 HORMAD2 LAMP5 S100Z NCF2 LIPC FFAR3 GPR6 GTPBP2 NISCH CIMIP2B ZNF467 CCK PRKAG3 CIDEC TLX3 ESR1 C19orf84 CTAGE1 SAXO4 PCBP4 FSCN2 MYLK3 ENTPD2 TRIM71 TTLL10 SLN TDRD5 XG BHLHA15 MTMR1 TACSTD2 FAM174C

Column: 41467_2023_37256_MOESM9_ESM.xlsx-Znf207-Nearest_Ensembl
Caption: ZNF207 at AP-1 motif-enriched open chromatin regions. Next, analysis of binding distribution revealed that 54–**6**  Supplementary Data 6
Genes (204): SEC13 VPS37D MKRN2 NNMT MTF2 C8orf33 ANKS6 RAD54L2 GXYLT2 LRRC59 FAM3C COPS7B SEC22B DCPH1 COQ8B MEIS2 USP3 TIGD6 ACTB ARHGEF1 BMS1 OSMR AP1M1 CEBPA DPP9 SLC44A1 LTO1 PXDC1 YTHDF2 TOP3B CDH11 MRPS31 NBN FHIP2A POLG DHRS3 SMG8 HES1 SCRIB DRAP1 SEH1L HMGB1 RUSF1 COL5A1 ZNF846 MED23 DNAJC2 SMN1 C6orf52 RPS17 FOXJ3 LRRC27 LZIC CUL4A SPRED2 ABCD4 SMARCD2 ILF2 ADM RAPGEF1 RGS5 H4C11 STAT6 ARHGEF40 STX16 RBBP5 ANKRD1 UCHL5 TRIB3 SMARCC2 HOXA9 PAXBP1 RGL2 RPS18 AHNAK MET SNX18 GUCD1 PLEKHG2 PPP1R42 PTPRM RPS7 MRPL40 PDZD9 ZNF76 RAPGEF4 GARS1 TMEM41A BNIP1 ARID1A CALM1 KLHDC9 GMFB FGF1 AQR DIS3L2 RPS20 ZNF746 IST1 ARHGAP22 TNFAIP3 SQSTM1 NUP107 RFXANK LTA4H DPY19L4 FSCN1 KMT2A CDK5RAP1 ALOXE3 RPS8 NOM1 RCOR1 PDE12 RAB5IF CASC3 PSMF1 SLC33A1 MTERF1 EIF2D AMOTL2 PCBD2 HSPE1 ZNF837 ANKRD40 NDUFA11 TSKU CTNNB1 PITPNC1 SKIL ZNF236 SURF6 PEX3 TNIP3 ALG10B B4GALT7 MPP4 PRPF18 TTLL12 DNMBP RHOT2 CCDC88A MPHOSPH10 HNMT REPIN1 NR3C1 KCTD5 NME1 METTL25 KANSL3 POLR3E LUZP1 TBX3 COPS4 MRPS34 DMAP1 MRPS18C MRPL1 RPL38 CSRNP1 TSFM KHK DDX55 ACSF3 TRIB1 HRH1 KRTAP1-5 TBC1D13 CITED2 CHMP6 SSBP2 TCF12 TNRC18 EIF4A2 INPP5E KAT6A FRA10AC1 INTS12 KDSR GFOD1 UTP3 TRAF4 S100PBP INTS15 PSMB3 CENPS-CORT ZBTB45 ZMYM4 EBLN2 ZNF341 DDX46 KRR1 INTS1 TFAP4 NDUFS7 NDUFAF1 THBS1 ZNF425 ATR RGS4 LY6K FGD4 NSA2 RTN4

Column: 41467_2023_37256_MOESM9_ESM.xlsx-Znf207-Gene_Name; 41467_2023_37256_MOESM9_ESM.xlsx-Znf207-Gene_List
Caption: ZNF207 at AP-1 motif-enriched open chromatin regions. Next, analysis of binding distribution revealed that 54–**6**  Supplementary Data 6
Genes (205): COL5A1 ANKRD40 NUP107 MRPS18C ARID1A NSA2 TMEM41A TNIP3 HNMT SMG8 TNRC18 MPP4 RGS4 CDH11 S100PBP KANSL3 TSFM RHOT2 RGL2 IST1 YTHDF2 AHNAK NOM1 SEC22B MTERF1 SMARCC2 NDUFS7 DCPH1 SKIL LRRC59 TRAF4 ZNF746 MRPL40 STAT6 CALM1 B4GALT7 SCRIB GFOD1 TBC1D13 HRH1 MEIS2 PITPNC1 MRPL1 FGD4 RPS7 CEBPA DHRS3 ILF2 INTS15 RPL38 PEX3 KRR1 GTF2H2C_2 GMFB FRA10AC1 STX16 VPS37D ZBTB45 HMGB1 TRIB1 LTA4H ANKS6 MRPS34 RTN4 BMS1 OSMR KAT6A PCBD2 PSMF1 EBLN2 TTLL12 DPY19L4 RBBP5 POLR2A SQSTM1 CSRNP1 DPP9 PRPF18 CASC3 METTL25 ZNF76 KRTAP1-5 TNFAIP3 USP3 RUSF1 MKRN2 PXDC1 PSMB3 GXYLT2 INTS12 NNMT C8orf33 SLC44A1 TFAP4 EIF2D KMT2A ZNF341 ZNF425 ZNF846 COPS7B TBX3 PLEKHG2 FHIP2A MPHOSPH10 SPRED2 ZMYM4 NDUFA11 DMAP1 POLR3E CUL4A RAB5IF PDZD9 KCTD5 HOXA9 UTP3 SURF6 FGF1 NR3C1 TRIB3 COQ8B ACTB CTNNB1 ARHGAP22 DDX55 H4C11 ANKRD1 AMOTL2 CENPS-CORT FOXJ3 ARHGEF40 SSBP2 PDE12 FSCN1 ARHGEF1 RCOR1 PAXBP1 LRRC27 AQR NBN LY6K AP1M1 PPP1R42 DRAP1 GUCD1 INPP5E TOP3B SEH1L DIS3L2 UCHL5 ALG10B MTF2 NDUFAF1 POLG RFXANK CDK5RAP1 EIF4A2 BNIP1 KDSR SMN1 SMARCD2 RPS18 SEC13 CCDC88A RAPGEF1 DNMBP ADM HSPE1 LZIC FAM3C RPS20 MET RPS8 CHMP6 REPIN1 SNX18 HES1 LUZP1 THBS1 TSKU DDX46 KLHDC9 PTPRM NME1 CITED2 ALOXE3 ZNF837 COPS4 INTS1 KHK ACSF3 RGS5 RAD54L2 LTO1 ZNF236 RAPGEF4 DNAJC2 C6orf52 ABCD4 MED23 ATR SLC33A1 TCF12 RPS17 TIGD6 MRPS31

Column: 41467_2023_37256_MOESM16_ESM.xlsx-Sheet1-Gene
Caption: datasets revealed that ~2/3 of the DE genes (460 of 736, see Supplementary Data **13**)  Supplementary Data 13
Genes (447): THBS2 NID1 NANS NT5C2 UBASH3B MCM7 F2RL2 CHPF2 LOX ADCY9 CHN1 KRTAP1-5 DIP2C TPP1 GNPDA1 ADAM9 COL3A1 SRSF2 CAB39 L3HYPDH CENPE NUDT3 ADAMTS9 SH3GLB1 CEBPB WNT2 MFAP4 ARTN NOMO1 FAM43A MINDY2 PIGT MYL9 ARHGAP11A MYO10 ROCK1 SSPN TLN2 BAMBI GRK5 COL21A1 TMEM63B FLNB CITED2 PTP4A2 COL27A1 MICAL2 CAV1 USP24 COL7A1 SLC36A1 ARHGEF28 SUN2 RASA4B CSRP2 SLC71A2 FAM89A ATXN1 PLEKHB2 SLC4A7 PTAR1 AK5 SYNJ2 SPHK1 NFAT5 EEF1A1 LRRC8A MMP1 RPL9 SMARCA5 TMEM64 JUNB ZNF502 HNRNPD COL1A2 FMN2 NCEH1 EXOSC6 MYBL1 WWC3 TNIP2 JCAD FBLN5 POC1A GOLIM4 KIF18B DSP FZD7 DDX46 COL13A1 ESPL1 GSN HHEX PLEC ETNK2 RASA3 CCDC85B OAZ2 NDUFS5 PLSCR4 NRIP1 FADS2 EFHD1 CHIC2 PHLDA2 TRIB2 NFATC2 NABP1 METAP1 FGF5 HAS2 DNM1 SLC9D1 CCT7 SUMO3 LRRC59 PTX3 ODC1 ANLN TNFRSF11B FSCN1 BRCA2 CAPN7 UBL3 FKBP2 NGF SAMD4A WNT5A TXNIP CYP4V2 DUSP7 DKK1 CREBRF DECR1 HNRNPAB AKAP12 OLFML3 KLHL21 CCDC117 ITPRIPL2 FJX1 LUC7L2 EIF4G1 RHOB LY6K ABI3BP RORA STAT1 NES NAA30 TAF7 PYGL MAFF WEE1 UBALD2 DENND5A CAVIN3 CTIF CCDC71L TNS1 HNRNPUL1 FUS EMP3 ARHGAP26 PRKAR2B GGT5 BMPR2 NAV2 PHF19 NAV1 FOXK1 NUPR1 PAMR1 A2M SLC35A5 NTN1 HMGA1 TAGLN IL11 FST PAPPA SMTN ROCK2 CBLB PDCD1LG2 ANTXR1 MITF ZBTB26 CCND1 PSME3 SKI CCNA2 ADAM17 LCLAT1 STK10 MAN1C1 PAQR4 PNRC2 KANK2 CRYAB ZNF84 DRAM1 ECT2 LMNA PRELID1 RRAS IGFBP6 SART1 WFDC1 CAPN1 SERTAD1 ACAP3 FAM171A2 UACA HOMER3 IDH1 RPN2 CEMIP BMPER TRNP1 AMPD3 RTN4 SGPL1 ZNF10 AHNAK2 FUBP1 DOCK5 RBL1 PLPPR4 MYO1C BICC1 EHBP1L1 LMOD1 ATOH8 SERPINF1 RAB3B TRIM8 OPN3 TXNDC5 PKIG SNX9 ATF7IP JADE2 PARP14 USP53 CNN1 ADM SLC15A4 GTF3C5 FANCI ADAMTS5 PPIC B2M UFL1 KNL1 COL11A1 SEC16A ZBTB7A COL5A2 GRK6 DCBLD2 STC2 PTPN9 ADGRL2 HNRNPH3 CD151 SOD2 IFI16 PKD2 KPNA3 RHBDD2 ARHGAP20 NTN4 TGFB1 EXT1 SLC2A3 TCTA DLC1 PSAP ESM1 PLEKHG4 VPS4B TNS3 TTC7A PIMREG SPARC TP53BP2 NPNT TAF15 EPS8L2 CRISPLD2 SLC16A3 PLAT H2AX COMMD4 TGFBR1 IL7R PLCB4 SLC38A1 CHST3 SULF1 TNFRSF12A LASP1 P3H4 EHD3 KIFC1 YWHAH CACNA2D1 SLC35B1 NT5E TRIO ARHGAP22 FGF2 TMEM204 PTGIR DUSP1 XAF1 LPP COTL1 EPHB6 GNG12 KRT34 ATP8B1 IER5 MEPCE POLQ UCP2 DDAH1 ZNF367 NME4 FAM167A DUT RASSF1 CAPN2 CREB3L2 RHOBTB1 GALNT15 DAB2IP S100A11 PDPK1 NECAB2 ZNF605 CCDC149 ARPC1B EIF2B4 CREBL2 ERFE CLIP2 ZDHHC2 VLDLR FOSL1 RRM2 PBK TDRD9 ATAD3A CTDSPL2 MEF2C CSRP1 PCDHGC3 RABAC1 OLFML2B DDHD2 ADAMTS1 MGLL KIF20B EIF3E SLC43A2 MOXD1 LITAF ZFHX3 RAB6A ARF6 RAB13 SH3BP4 SIRPA TUBB4B ITPR3 SLC6A17 SLC30A7 LPAR1 CHP1 HJURP GREM2 CHST2 SLC1A2 NT5DC2 NFIC SKP2 DICER1 BZW2 GOLM2 CAVIN1 DNAJB9 FRMD6 BDKRB2 CDKN2C TGFB3 PPP1R10 MXRA7 ASAP2 RCC1 RANGAP1 GPNMB RPS3A ARL6IP6 PRC1 EMC1 ARHGAP18 RALGPS2 PHF1 CLIC4 EFCAB14 CLCF1 RPS4Y1 RECK LDAH NPAS2 MAFK PHLDA3 TADA3 MTCL2 CTHRC1 MYL12B JPH2 ACTC1 VARS1 FBXW5 CBFB SSH1 EIF3B KHDRBS3 PRKCA F2R IFI44L HSPB3 NEK7 CFH FLNC GUCY1B1 NIBAN2 XYLT1 PSG5 ABT1 ANGPTL4 FTH1 TOR1AIP1 SYNC

Column: 41467_2023_37256_MOESM24_ESM.xlsx-Figure_1b-Unnamed_2
Genes (1127): VAX1 SIX6 EID1 HCFC1 MED14 TUB SMAD9 RCOR1 E2F2 POU3F1 SATB2 KLF2 RB1 CNBP ASB4 PAX1 OLIG2 SP7 DNMT3L TFEB JDP2 GATA5 KLF1 DLX3 MECOM TSG101 VAV1 ATF6B PHOX2B LHX1 KAT2A ASB12 GMEB1 HELT BNC1 PBX3 ASB9 SMARCD1 ATF3 SPZ1 CARF NPAS4 NEUROD1 SCML2 PAX4 CUX1 NSD1 ETS2 RORB ARID5B MED4 ANKRD10 TAF6L RAX CBFB JUNB MIXL1 EGR2 ELL ZSCAN2 NFIC HMGN5 DYRK1B SIN3B HOXD10 CEBPB MESP2 TMEM121B SUPT5H HOXA5 HDAC10 MSX2 NFATC4 LHX3 TAF11 FOSL2 YBX1 EP300 NPAS1 ATN1 AIP TRIM16 OTX2 BCL3 CDYL TAF5L OLIG1 SIAH2 ARID3A RAD54L2 FOSB BHLHE40 MAFK NKX1-2 GTF3C4 PRDM1 FOXB1 MED12 DEAF1 MED27 CREB3L4 ING2 CTBP2 RARB FEM1C PFDN5 MAFF RORA CNOT8 PSMC3 HOXC10 GCM2 ARID5A CDK7 ASB5 ASCL2 LDB2 FBXW7 UBE2K PCBD1 RFX3 MED17 SUFU FOXP1 VSX1 UBP1 TCF21 VGLL2 UBN1 EHF HOXA7 KLF16 GTF3A HOXB5 E2F4 NKX6-1 RARG TBX22 SALL2 SRSF2 HOXA9 NFE2L2 NEO1 NR4A3 MED16 SOX1 SOX18 POLR2I HOXD8 CBX4 EYA2 TBP ELK1 FOXN2 SERTAD1 MYOG UBA52 UTF1 RNF25 YWHAH PURB RING1 ASB11 AGAP3 E2F3 HDAC11 UNCX FOXD2 RNF14 TSC22D1 MTPN RFX2 TCF4 DNMT1 CEBPE DMAP1 IRX4 KANK2 REL NAB1 RNF2 SMAD2 RIPK4 ATF6 RSF1 GTF2E1 SOX15 EAF1 TCEA3 CALR POU2F1 TRPC4 CTBP1 KDM5B PA2G4 MXI1 MEIS3 PQBP1 HCLS1 HOXA1 ETV6 DMRTA1 TEAD1 MLLT10 ATP6V0A1 KLF12 MUC1 KLF15 OTX1 DDIT3 AATF NRARP MTF2 SP6 SUPT16H TEAD4 STAT2 E2F1 GSC NFIA NFATC1 CCNT1 PHF1 RBAK CREB1 PBX1 HLF BARX1 CIC TBX3 PAX2 FUS SLF1 AHR BCLAF1 ETS1 TRIM28 ZIC1 IRF5 ZDHHC13 SIM2 HNF1B NR0B2 GTF2E2 MBD1 LZTS1 SUV39H2 JMY LHX2 NUPR1 PHB2 MAML1 FOXO4 PPP1R16B MYEF2 GBX1 ARID1B GLI3 SRY SIRT2 MED15 MYF5 E2F6 TGIF2 MEIS1 ASCL1 SOX21 ATOH1 RFX5 GTF3C5 GLI1 YEATS4 SNAPC2 PREB BCL11A FOXH1 GTF2B MEOX1 HOXC5 HIPK3 HTATIP2 TCERG1 NR1D1 HIVEP3 HOXD1 PAX6 NR1I2 JARID2 SLC4A10 YY1 HOXD4 CEBPD ZNF148 NR2E3 FLI1 GSX2 ANKRD6 GFI1B E4F1 PBX4 MAFA HOXD9 BRF2 EDF1 ANKRD49 ASB1 MED30 MYT1L TAF4 DAXX CITED1 HSBP1 MAP3K10 RXRB SPIC IRF9 RFXAP SRF TARDBP NFX1 MYNN ANKRD2 ASB2 TLX3 KAT5 SREBF2 SMAD7 TFB2M HOXB3 DR1 BARD1 BARHL1 VDR DLX5 TCF7 MLX ANKRD1 FOXG1 HNF1A NOTCH4 FEM1A MBD2 MYC ASB3 E2F5 HIRA GTF2IRD1 AFF3 CLOCK NRL EBF1 CERS5 ST18 LHX9 SAP18 SOX7 ABTB1 MEF2A TULP1 TAF1B ASB8 ZNF423 VAX2 EN1 GTF2F2 NCOA3 HR CCNE1 LHX5 DNTTIP1 DDX20 MYBBP1A BCL6B RXRA HSF4 LDB1 THRAP3 ASH1L GATA3 FOXN3 FOS IRF4 MAX IRF6 EHMT2 RBM14 CLIP2 KLF6 FOXA2 EGR4 EGR3 MZF1 ELK4 NR2F1 NR4A2 ZBTB7A LBH TFAM FOXI1 RUVBL2 TAF1A SOX30 TRPV6 NRF1 BHLHE23 SOX11 HIVEP2 LBX1 FOXJ2 LITAF PTGES2 SCMH1 AEBP1 PRDM4 STAT5B NAB2 CRX FHL5 RERE TAF1C SP3 WT1 MTA1 VGLL1 TTF1 PPARGC1A FOXA1 RUNX3 NR5A2 MAZ ABTB3 NCOA4 RARA NUP62 TBX1 NFE2L1 TDP2 ING1 FOXM1 TBX19 TCEAL1 BMI1 BTF3 CREB3L1 NME2 ZEB1 DNAJB6 GPANK1 RELB TLX2 GLIS1 NCOR1 SPDEF NFKBIL1 BAZ2A STAT5A PROX1 ZIC2 SPI1 PAX3 CLPB MLLT6 CERS2 VSX2 CTCF IRF2BP1 GABPA TBX2 IRF1 TFAP4 UBTF MAML3 GLIS3 EMX1 ARID2 TULP4 GTF2I HNF4A SEC14L2 SRA1 KAT2B NFYA ZBTB48 CERS6 PPARGC1B HNF4G GSX1 PAX9 GTF2H1 GTF2H4 ZHX1 RCAN1 LCOR HOXA6 PROP1 HOXB7 TBX15 FOXD3 ENO1 BMAL2 CDKN2A ELOB HEY1 ZFP37 HOXA11 SOX3 FOXF2 PIAS3 CERS4 TBX6 LSR CDX1 HESX1 TRIP13 RBM39 LMO4 SUPT3H ANKFY1 BLZF1 LMX1B KEAP1 IRF2BP2 POU4F2 NFIB KAT7 NOTCH3 SATB1 SKP1 RUNX2 HLX ESRRB POLR3E ZFX ZFP36L2 ZKSCAN5 FOXE3 FOXJ1 SIX1 MSX1 NR1H2 BHLHA15 USF2 CREBZF FOXQ1 LZTR1 FOXP3 NKX3-1 RXRG SIRT1 HMX3 SPEN YAP1 GAS7 CXXC1 PAX5 PHOX2A ANKEF1 SAP30BP SSBP2 PIAS1 ZFP57 MXD3 HEY2 SNAPC4 GATA6 KLF13 HIPK1 NKX2-6 MED26 SMARCD3 PTF1A POLD3 IRX5 RELA SQSTM1 TAF15 DLX1 ELF5 PHF5A SREBF1 OSTF1 GFI1 CAMK4 HOXA4 NPAS2 BRCA1 GCDH ZSCAN22 HHEX ACAP3 DDX54 FOXO1 FOXN4 EN2 EVX2 HOXC4 CDKN2C HDAC8 FOXP2 ETV1 ESX1 SSBP4 CCNT2 HOXB1 TLE5 VPS72 NOTCH1 JUN PLAG1 MTA2 NR1D2 PITX3 FANK1 TRERF1 HDAC6 NFE2 TRPC3 SPIB CRY1 TRIP4 MRTFA NEUROG1 MRTFB TOB1 TCF7L2 ELF1 HOXD3 PCGF2 ARX MEN1 DMRTB1 SMARCD2 SOX4 RNF141 GTF2A1 REST TGFB1I1 HSF1 KLF3 NRIP2 POU6F1 BCOR NMI NR0B1 MYCBP BCL6 DCC TAF13 CIITA SERTAD3 NFE2L3 KLF7 TCEA2 ARID1A CDKN2D STAT3 FOXD1 FOXL2 ABT1 RBPJL TRPS1 SLC30A9 ZFHX3 PAWR MGA UHRF1 HOXD11 ESR2 MEOX2 NKX2-1 SHANK3 PRRX2 PPARD NFYC HIF3A ELOC NANOG PITX1 ETV4 TWIST1 KHDRBS1 POU3F3 PHB1 SMARCA4 TRIM27 TAF5 MAGED1 ARNT2 HLTF RFC1 HOXC8 SIX4 PBX2 MPL SMAD6 POLR1H ALX3 CBL GBX2 FOXP4 HES6 SP2 LHX8 RUVBL1 SMARCA5 ELOA MYBL1 BATF NFKB2 SMARCC1 NFKB1 IRX3 TFB1M CASP8AP2 TAF7 POU3F2 CITED4 RBFOX2 NR1H4 ATF1 SMARCA1 SIN3A BTG1 SOX12 GSC2 GCM1 ANKRD22 HNRNPD PGRMC2 PCGF6 CDX2 EPC1 SOX2 EED NEUROD2 LEF1 ANKRA2 HDAC2 ZNF473 PAX8 SIX2 CREBBP PSMC5 CUX2 DDX5 NKX6-2 BRF1 ESRRG HNRNPAB HMGA1 DMTF1 NCOR2 GATA1 EOMES SOX14 IRX2 MYOCD HOXB4 TAX1BP3 BMAL1 ATF7 CYLD TBX18 RNF4 HIVEP1 DMRT3 SIM1 NOTCH2 ZNF219 HDAC1 MTF1 RIPK3 NFYB FEV HMG20A GLI2 DTX1 BAZ1B PITX2 PHTF1 NR3C1 PDLIM1 NR2F2 SMAD1 BRWD1 SOX17 FOXK1 DMRTA2 HMX1 SOX9 ZNF292 ASB6 CCNH ZFPM1 STON1-GTF2A1L SHOX2 ZEB2 TCFL5 PDX1 HOXD13 TLE4 CBX2 PBXIP1 TRIM24 NOCT FABP4 PIAS2 DMRT2 KLF10 ISL2 TEAD2 HAND1 ATM ZHX3 SMAD3 TBX4 GPN1 TCF20 CLP1 NFATC3 ID4 EVX1 PIAS4 BPNT1 GTF2H2 BHLHE22 DBX1 MED23 DBX2 ZNF628 BCL10 ACTN2 ELF2 RFXANK PRDM16 THRA TBX5 TBPL1 PTTG1 GTF2A2 HES1 PTMA POU2F2 TSHZ1 MEF2D RAI14 DNM2 IRF2 INSM2 TCF15 PUS1 BARX2 NR2F6 GMEB2 KCNH8 SP4 CDKN2B GATA4 HOXC13 PAX7 CITED2 SSBP3 HOXC6 NFKBIE HTR5A SERTAD2 GTF3C1 PURA CSRNP1 ISL1 NKX2-2 ATF2 TLX1 CNOT7 POU4F3 SOX8 UBE2V1 KLF5 HEYL SUPT4H1 MDM2 CELF3 MYOD1 PGR ZFP36L1 HAND2 FOXD4 CREB3 IRX6 EHMT1 FOXC1 PSMD9 HOXB2 ELF3 TLE2 SAP30 SOX10 ARID4A DLX4 POU5F1 KCNIP3 COPS2 SOX5 SOX6 IRX1 FEM1B SIX5 SMAD5 PMF1 SOX13 ELL3 MAFG TAF6 INVS HDAC5 HOXD12 ELF4 HOXA10 EMX2 AIRE TFDP1 BTG2 FOXL1 MSC IGHMBP2 EZH2 EGR1 TRPC5 CD80 ALYREF BHLHE41 CDX4 PHF12 MNT ILF2 DMRTC2 ONECUT3 ZHX2 TBX20 NOBOX NR3C2 ERCC8 TAF12 GLIS2 GATA2 L3MBTL2 TRIB3 MITF LHX4 MEF2C HOXB9 MED6 BRD2 NFATC2 SMARCE1 TFEC CASKIN1 PKNOX1 ONECUT2 FOXA3 NR2C2 FOXE1 KLF4 ASH2L AEBP2 SMYD1 ATF4 NKX2-5 TTF2 REXO1 AR ZBTB7B NCOA1 SUPT6H DBP ZFP42 SIX3 NFAT5 NR6A1 TAF3 UBA3 HOXB6 MMS19 FOXS1 CARM1 PRRX1 UGP2 STK16 ETV5 POU4F1 MED21 ASCL3 ELK3 MYT1 KLF9 HOXA13 LMCD1 USP49 ASB15 SHPRH MXD4 NFKBIB RORC KDM4A RYBP THRB MYBL2 MLLT1 RBPJ TAF10 E2F7 PLAGL2 HBP1 NAA15 CHD4 GABPB2 TRIM32 DMRT1 PSMD10 BRDT ATF5 TRIM25 TADA3 ZFPM2 MYB SMAD4 IRF3 NKX3-2 ESR1 HES7 TEAD3 TCEA1 YBX3 CEBPA AHCTF1 SALL1 NR2C1 NCOA6 FOXN1 FOXC2 LHX6 TIAL1 ECSIT HOXA3 SNCAIP TEF IRF7 DLX2 ASZ1 MED1 STAT1 HOMEZ TCF3 MLXIPL HSF2 CASK SLC26A3 HOXB13 POLR3D LMO1 TLE1 HOXB8 TBR1 ATRX BRCA2 DACH1 PML IFI16 MED24 HOXA2 PLRG1 MED13 NR2E1 ALX4 ATF7IP MECP2 SKIL HMG20B HIF1A MNX1 ERF TADA2A SNAPC5 ONECUT1 POU3F4 ASAP1 HAVCR2 NR4A1 DEK HIC1 NACA TBXT ASB10 RFX1 OVOL1 POU2AF1 ABL1 NFIL3 TRANK1 APEX1 ZFP36 OTP HDAC3 MEF2B PFDN1 NR5A1 NFIX GABPB1 SS18L1 HOXC12 ILF3 TRIM33 DRAP1 SMARCA2 LMX1A COPS5 HMX2 NR1I3 IL31RA POU2F3 YAF2 NKX2-3 MYF6 SNAI3 BACH1 TCF19 NHLH1
